Paper: PMC8691832
Gene lists read by software from the paper's tables and supplementary files (Rummagene). Names were converted to human gene symbols, whatever the organism studied; row order is not kept.

Column: elife-66107.nxml--Identifiers
Genes (8): COL1A1, ID3, ID1, PAX7, NCAM1, ACTB, MYOD1, MYF5

Column: elife-66107-fig5-data1.xlsx-DEips_cluster0-Cluster0
Caption: differentially expressed between control and FOP myogenic cells. p values for (G–H) are in **Figure 5—source data 1**  Differential expression analysis of control and FOP myogenic cells
Genes (468): MFAP4, DDX3Y, TPM1, AMD1, SMUG1, PEX2, RPL37A, PEBP1, HMGB2, AFF3, ITM2A, ADI1, FASTKD2, MT-ND4, SLC25A36, PHAX, TCEAL9, FDPS, DENND2B, PPA1, CDKN1C, ATP5F1D, RPSA, SELENOH, TMEM258, REEP3, ATRX, ATP5ME, EGFL7, GAPDH, MFAP2, TRPS1, CHCHD10, NACA2, RPL38, CDKN1A, MXRA5, SMARCA1, NME3, ELOB, RPAIN, PLAC9, RPL37, FSAF1, ADGRL3, B2M, CSDE1, PITX2, ACTC1, HMGB3, TADA3, TMEM47, TXNIP, UQCR11, ZFX, SRSF3, LHFPL6, PEG3, NAP1L4, LIMD1, RPL35A, MAP2K2, HES6, LUM, SKIC3, CFDP1, PSMB3, RPL36A, WDR45B, DMAC1, TNNT2, CDH15, HNRNPU, PPP1R14B, ARL2, YPEL5, ASPN, PRKCB, CAV1, RPS29, SH3BGRL3, SGCA, BASP1, ALDH9A1, SOX4, ZZZ3, RGS16, DNAJC15, NHLRC3, FKBP7, ARF5, MMAB, COL6A3, MTREX, SEMA3C, NNMT, SSR2, HERC2, H2AC25, DONSON, TBL1XR1, NREP, NPW, YBX3, NR2F2, BORCS7, SLIRP, TAGLN, IGFBP2, BCAT1, FN1, RPS10, NNAT, FXYD1, BLVRB, RPL10, SNRPN, MZT2B, PLIN3, CD63, CA9, TUT4, COL1A1, RBBP7, GYPC, ACVR2B, TUBA1C, MARCKSL1, SVIL, GDI2, HCFC1R1, BRI3, EMC10, ALDH1A1, PRKX, DKK1, CYTL1, SUZ12, FAM234A, GPM6B, ISG15, BDH1, SETD5, SPRY1, TM4SF1, EIF4A2, CD151, MT-ND1, ANXA2, PEG10, RAC3, CTHRC1, GAP43, YTHDF2, KDELR2, PSMA2, S100A13, TRAM1, KDELR3, SYAP1, PGF, UXT, NDUFB11, ENO2, STAG2, ATP2B1, COX14, FDFT1, CYP1B1, PABPC1, PFN2, HSBP1, IGFBP3, AKR1C2, HNRNPA1L2, IER2, CCDC80, ID1, ECE1, VDAC3, NSA2, ZNF280D, ROMO1, EIF1, NKIRAS2, HNRNPA1, TGFBI, FAM114A1, RBMX, PLAGL1, FOXN3, CXCL14, RPS4Y1, YES1, NFIB, SEC13, POMZP3, PTP4A2, AP2M1, TMA7, RNF187, CALD1, GPX7, TMEM59, CGGBP1, EFNA5, EIF5B, TMEM45A, TUBB2A, PLP2, JUNB, RTF1, H2AZ1, MIF, ATP5F1E, TSPO, SPARCL1, TCEAL1, FTL, ATP5MK, PENK, DKK2, C6orf62, RPL29, SNRPE, PDLIM3, MSMO1, COL6A2, SPARC, C11orf58, XIAP, TUBA1A, S100A10, ACAT2, RHOB, CIRBP, CRABP1, MT-ND3, SRRM1, HPCAL1, EGR1, RPS28, HNRNPM, MT-ND4L, PMP22, CLEC3A, PLTP, DNPH1, CHN1, CYB5A, RPS26, ELP6, CCND2, CD320, PDCL, ZFP36L1, TFAM, SULT1A1, ZYX, GBP2, COXFA4L2, NDUFB1, RPS27, LY6H, BGN, CD24, ITM2C, PCOLCE, APOE, LOXL1, TPM2, LGALS3, CSRP2, ACTG2, PPFIBP1, ID2, STC1, FAM229B, MAP2K1, ZP3, SPART, SNRPD1, TAF7, GLO1, CLEC11A, PUS7L, SYF2, ATP5MJ, COX8A, UQCRQ, ERH, NUCLEOLIN, CDH7, GATM, GOLGA8B, COL21A1, FKBP11, CBX3, PPIL3, S100A16, KIF1A, MT2A, EFNB3, MDFI, HMGN1, RPS21, ATP5MG, PLP1, MYL4, ATP1B1, MYL9, COL6A1, TIMP1, BBLN, RPL18A, NEB, HLA-C, POSTN, SON, METAP2, MT-CO2, FBLN1, ITGA11, RPL39, ARLN, EEF1D, PHGDH, PRDM6, MT-ND2, IDI1, GMDS, EIF4G2, QPRT, UQCR10, CLU, SNAI2, DCTN2, RPL34, ZNF90, AKAP12, CTNNAL1, NBEAL1, SKAP2, VCP, IGF2, TOMM7, NUCB2, BAZ1B, IFI6, TSC22D1, EIF3A, LAMP5, MME, RPL7L1, RYK, IFT20, PPIB, ATP5MF, XPO1, AK1, SSR4, DCN, TCEAL8, BLOC1S6, RGS4, USP8, GLT8D2, COL3A1, P4HA2, EIF4EBP1, RPL41, TRIR, MAGED1, H2AC6, CYRIB, EDIL3, KCNE5, ROBO1, SET, UFSP2, SELENOM, MRPS16, KIAA0586, CHD9, COX7A2, NDUFS5, NBL1, SRSF8, PTMA, MORF4L2, RNF152, PRDX4, SERPINH1, PNRC1, TSC22D3, TBCA, DYNC1I2, THY1, KRT17, PAPSS1, CHLSN, HNRNPA0, TMED9, RPS12, LRATD1, PPP1R14A, IGFBP5, C12orf75, HMGN3, H4C3, EIF5A, COL13A1, RAMP1, SLC38A1, ZRANB2, MED4, ANXA1, POLR2J, RHOC, SFPQ, DOK5, TULP4, HNRNPK, TNMD, RPL17, NUPR1, EMP3, SYNGR1, POLR2J3, IGFBP7, NDUFA3, EIF1AY, TCEAL4, DAD1, DLK1, EIF1AX, FABP5, MAP1LC3A, KTN1, EVL, REXO2, COL12A1, SAXO6, FABP7, CCND1, SNX3, COX6C, IGFBP4, BEX3, RTN4, UBL5, PDLIM2, RPIA, MZT2A, XRN2, CRYAB, APP, AGGF1, COX7C, NTRK2, MT-CYB, TPR, STMN1, COMT, SIX1, MYLIP, PYCR1, SNCA

Column: elife-66107-fig5-data1.xlsx-DEips_cluster0-Cluster1
Caption: differentially expressed between control and FOP myogenic cells. p values for (G–H) are in **Figure 5—source data 1**  Differential expression analysis of control and FOP myogenic cells
Genes (593): ZNF106, ZNF280D, IGFBP3, RAD23B, TMSB4X, SVIL, CFDP1, CYTL1, CALD1, FOS, CSRP2, LAMTOR5, ALDH9A1, GOLGA8B, UBE3A, CYP1B1, GLO1, RPL32, MT-ND4L, IGFBP2, MARCKSL1, ARL4A, DYNC1I2, NPC2, TAX1BP1, CAV3, TOMM22, METAP2, LSM4, MZT1, PTGDS, S100A4, RCN2, MXRA5, PPA1, POLD2, MYL1, LIMA1, SLIRP, RABAC1, PROX1, RPS10, SUB1, FOXN3, RPL10, SRSF7, OXCT1, RHOB, SNCA, FITM1, RPL23A, TCEAL9, NUCLEOLIN, CTHRC1, NSA2, BASP1, KAT6B, RPL11, CHLSN, PKIG, CACYBP, HSPE1, HMGB2, MME, SRSF6, ADI1, MORF4L2, GTF2I, TIMP3, HNRNPA0, DDX21, SRI, GBP2, KDELR3, RPS27A, COX6C, RAB18, VDAC1, ATP5MF, PSMB2, POLR2J3, RNF187, HMGN2, UBL5, RBBP7, TFF3, FXYD6, RPL27A, ALDOA, COL9A3, NDUFV3, PRDX5, BBIP1, PTGER2, TIMP1, NR2F1, TCF12, RPLP1, PARP1, TCEAL1, RPS12, HNRNPA2B1, SEC61G, HMGB1, RPL13, PPIL3, PALMD, TUBB, BIN1, ATP5PF, RPL18A, EEF1B2, HMGB3, TSC22D1, LDLR, UCHL1, PSMA2, CLEC11A, CXCL12, ISLR, CRYAB, ZNF706, PABPC1, UBE2V2, TTN, BTG2, CKB, PNN, POLR2L, RBBP4, ARPC2, AKIRIN2, PKM, ATP5MK, SNRPF, SGCE, ATP5F1E, ELOB, PCBP2, ARMCX2, SMC6, ENPP6, ATP6V1G1, BCAT1, ALDH1A1, HNRNPK, PEG3, CPM, TMEM52, DDX3Y, DTWD1, DONSON, RHOBTB3, CAPZB, MED4, ATP2B1, YWHAZ, NUPR1, ACTB, ID3, FKBP11, WDR45B, SYAP1, SELENOH, YWHAE, RPL8, SQLE, THOC7, TPM1, PSMB1, PSMD10, ATXN7L3B, MRPL22, COL2A1, NBEAL1, RPS16, DLK1, ETHE1, BRD7, TSPAN6, JSRP1, CITED2, NACA2, CALM2, SLC38A1, DCN, LITAF, MAP2, LIMCH1, RPL7A, SKP1, RPL29, SREK1IP1, NDUFB2, TUBA1B, ATRX, ELOC, GOLGA4, PGF, GTF2H5, NFIB, PRDX2, HNRNPA3, SRGAP1, MT-ATP6, EIF3A, PCOLCE, G3BP1, ZNF90, HMGN3, RPLP0, RBMX, TMEM176B, PRKX, FAM133B, COL1A1, ARF5, PFDN2, EIF1AX, SH3BGRL3, BRK1, IFI6, UROS, GADD45G, H3-3A, HES6, PCLAF, TTC19, SERPINH1, DAAM1, RPS2, HMGN1, ID1, JOSD2, STAC3, DYNLL1, NDUFA3, MIF, DNAJB11, KRT17, IGF2, AKIRIN1, FABP7, PTN, RPL37, TOP1, MICOS10, RPL14, MRPL20, PYURF, LUM, APEX1, PCDH7, TCEAL4, LPAR4, AAK1, RPS27, PEG10, RPS23, INSIG1, SAXO6, TIMM8B, GMPR, COL11A1, FDPS, NDUFB3, EIF2AK4, MOB4, EIF1AY, UBE2N, ACTA2, YTHDF2, COPS9, HNRNPA1L2, EIF2S2, RPS14, ZYX, HNRNPH1, RPL19, SMARCA1, RAB13, TSC22D3, EID1, EIF5A, BCHE, ATP5MJ, ATP5ME, PIN4, MZT2A, AP1S2, SRSF2, ROMO1, BEX4, IMPDH2, BZW1, TMEM258, NPEPPS, MPST, MGP, NPW, TSPYL1, PTMA, RPS19, PDLIM7, LRRN1, MYC, JUNB, SET, ZFP36L1, PEBP1, POMP, UBE2C, PPDPF, TIMM44, CD59, FHL1, GNG5, RPS5, UQCR10, LDHB, PITX2, TEAD2, ACAT2, RPIA, GPM6B, PRDX4, TIA1, NDN, GAS1, RPS9, MRPL23, NEB, TCEA3, MYF5, MT-CYB, SCAF11, IGFBP4, MAP4K4, SMPX, TUBB4B, CFL1, RNASEH2C, SRSF3, ACVR2B, SSR3, RPL38, SON, NDUFS8, CKAP4, COX7B, COXFA4, PET100, CD24, MYL6B, SRRM1, FXR1, MT-ND3, IAH1, VCP, CCND2, ERH, MAP1B, THEMIS2, PPCS, NIPSNAP3A, TCF4, COX7A2, PSMD1, MT-ND4, ANAPC16, ACSL3, PPIC, RPL10A, MDK, ENAH, BBLN, IGFBP5, RPL5, VASH2, PDRG1, TUBA1A, ARPC5, ITM2A, FHL2, NARS1, CCDC80, SOX11, RPL28, CHN1, SCAND1, PRL, NDUFB1, SRRM2, MORC4, P4HB, MFAP4, NCOA1, CD99, TSPAN3, YWHAG, STK26, PLS3, RAC3, ANXA2, ATP5MG, IER2, HNRNPU, CAV1, NEFL, COL6A1, EIF3J, DNPH1, OST4, FILIP1, SGSM3, GATM, UTP11, ATOX1, RPS18, RHOJ, TM4SF1, DENND10, HSBP1, UBE2I, TBCA, RPL36A, TMA7, IDI1, PLAGL1, COX6B1, CSDE1, SRP14, ITGB1, PABPC4, BEX3, RPL41, RCAN2, H4C3, CETN2, YWHAB, ACVR2A, JUN, MMAB, CHCHD10, RPS29, GYPC, LRRC17, SH3GLB1, C1orf122, RPS21, STAG2, GUK1, SPRY1, UACA, SFRP1, KTN1, COX8A, RPS28, YWHAQ, GLIPR2, KCNE5, UQCC2, DSTN, PRRC2B, VDAC3, RPS24, PHACTR2, DDX5, CYBA, HIF1A, RPL13A, PARK7, COL3A1, CYCS, DNAJC8, GALK1, COMT, PRKCB, SNRPD3, TNMD, DNAJC15, KIF1A, AKR1C1, PVALB, ACTC1, RBM8A, NDUFA13, TDG, SPATC1L, SYCE1L, S100A11, UGT2B7, RPL27, SPARCL1, NDUFAF8, RBP1, MSMO1, TCEAL8, MLLT3, PSMD11, HSPB1, AP2M1, AKAP12, RPS27L, COL1A2, KHDRBS1, YBX3, DDIT4, TMEM230, EBPL, SUMO1, MOB1A, ANXA1, HIGD1A, STXBP6, EGFL7, NDUFA1, TNNT1, SFPQ, PCM1, RPS4Y1, COL12A1, HP1BP3, UGP2, S100A10, FTH1, HNRNPM, STMN1, UQCR11, SELENOT, VIM, PXDN, HNRNPF, UQCRQ, HERC2, ZFHX4, RPL37A, ODC1, ELN, EIF4G2, ADISSP, NREP, SUMO2, RPL22L1, TUBA4A, TLE5, CBX5, NDUFA11, CFL2, NEFM, CAMK2B, MYL9, RALGPS2, RANBP1, UXT, MRPL52, FGF13, RAB11B, SOX4, FUS, BNIP3L, RPS13, TRA2B, MYL6, BOD1, C11orf58, RPS26, SNRPG, PTP4A2, HNRNPR, MT-ND1, CDKN1B, RPS3, RPL17, TXNIP, MYL11, MED30, EMC10, RTF1, H2AZ2, RXRG, UBB, PPP1R14B, S100A13, AKR1C2, PAPSS1, GTF3C6, UBE2E2, BRI3, PEA15, BGN, ITM2C, FDFT1

Column: elife-66107-fig5-data1.xlsx-DEips_cluster0-Cluster2
Caption: differentially expressed between control and FOP myogenic cells. p values for (G–H) are in **Figure 5—source data 1**  Differential expression analysis of control and FOP myogenic cells
Genes (900): RPL34, TCEA3, DONSON, NELFA, SSNA1, PFDN5, SYNC, PLXDC2, DCTN6, MFAP2, ANKS3, GUCY1A1, CDK4, ARPC5, FOXP1, RB1CC1, PEBP1, STARD13, MZT2A, ID3, COMMD10, MLLT3, MRPL22, RAB7A, ARL6IP4, SRRM2, IGFBP5, TMED4, FOXJ3, MT-ND4, CHODL, BICC1, CFL2, NSA2, ALKBH5, NARS1, RPRD1A, TLN1, PFN2, NDUFB1, RAB13, GNG5, CAPNS1, EML4, MFSD11, C2orf68, MLLT11, HDLBP, BLVRB, TYW3, PIP4K2A, ROMO1, ANAPC10, BRD4, GULP1, TCEAL9, RPAIN, CHD9, HMGN2, PABPC1, CLTA, WBP1L, C19orf81, FBXO25, SMARCB1, BYSL, YPEL5, QSOX1, COPS9, MACROH2A1, SRGAP2C, ATP5MJ, CISD1, RBMX, PPIB, JUN, NEU1, MRPL4, NIFK, MRPS21, ATP6V0E1, BFAR, RSPRY1, SEC61B, TLE4, MLX, PFN1, MTHFD2L, PYCR1, GAPDH, PDPN, PSMB3, SLC40A1, UFSP2, CEP250, POLR2K, ANXA1, KARS1, ACTR1B, MED28, PSIP1, UQCRHL, ATP6AP2, COL14A1, CHMP5, SLC16A9, SEC11A, HPCAL1, COPS8, B2M, NREP, PEG10, NOP10, PDZD11, HNRNPA0, ANP32A, PSMD1, ATP5ME, IGFBP4, RPL39, CCDC66, RBM39, TAF12, EIF2A, GOLIM4, YWHAB, SMC3, SLC44A1, SERTAD2, JOSD2, RPL18A, RCN2, GTF2H5, SPDL1, ZNF703, IFI6, KIF1A, RAC1, CCNG2, STMN1, MYL12B, SMARCC1, CFAP68, SH3KBP1, PTMA, RTN4, DAZAP2, ARMCX3, EMILIN1, SAFB, ZNF652, LAMA4, SOX4, SET, LGI2, S100A16, RBL2, PITX3, PAPSS1, PRDX4, EXOSC6, MGP, SON, IGFBP2, WAC, MPHOSPH9, KTN1, SLC44A2, SMCO4, TBCA, SYNGR1, CUTA, AEBP1, LRP12, KATNAL2, DNAJC21, VAMP2, CDH13, LRRN1, FTL, S100A4, TPI1, TMEM45A, GAS2L1, TUBA1B, PPHLN1, NFIA, MTF2, NBEAL1, HNRNPAB, SARAF, CZIB, NUCLEOLIN, CAND1, TAGLN, GUK1, TMEM258, TATDN1, PSMB5, UHMK1, PSMC6, MRPS11, BTG2, TNIK, ARL4A, RPL38, FAM174B, PTPRS, FOXN3, RCN1, HSPB1, HEG1, MANF, MNAT1, NHP2, RPL37, HACD3, DYNC2I1, LUM, COL6A2, NUDC, PLS3, RPL36A, HNRNPA1, MZT1, EIF5A, ACTG2, HSPA5, HADH, RBM23, MT-ND4L, RRAS2, PCGF6, NDUFA11, RPS26, MFAP1, SPCS2, MRPS34, UBE2E2, HOOK2, UQCR10, TCF4, SERTAD3, BGN, NUP85, CYP1B1, LMO4, PGLS, HSPE1, SPATS2L, CDC25B, OCIAD1, BAZ1B, MED21, TNRC6B, CDH15, MT-ND3, PHGDH, FASTKD4, TUBA1A, ZC3H13, SNRPE, VPS13A, IFT25, RPS12, SENP6, TP53, STAG2, GET3, UGP2, PCGF2, VDAC2, SPTSSA, BLOC1S2, SYCE1L, ATXN2, ZNF511, FABP5, PLTP, CBX5, UTP11, PNRC1, MVB12A, MDFI, FKBP4, PCOLCE, ARLN, NGFR, ZFHX4, RFXANK, TBL1XR1, MAT2A, CCDC25, CBR1, MYL1, ZNF622, ACTB, SEC63, APBB2, ATP5F1C, SLC3A2, PDE11A, NUDT22, PRDM2, DDX41, KAT6A, PDIA4, TIMP1, ENOPH1, OFD1, IMMP1L, UBA1, GPX1, TPGS2, AXL, COL21A1, CSRP2, POLR2G, NFIB, MRGBP, DLGAP4, MRPS17, ZNF280D, DNAAF9, SLC30A5, NPW, CALD1, ENO1, NRN1, SLC38A2, ALDH1A1, ARPC3, TCEAL8, PRKRA, POLR2L, WDR13, VAMP3, C15orf61, DDRGK1, IER3IP1, TMA7, P3H1, IGF2BP1, ZDBF2, HES4, UQCRQ, TOMM7, MIEN1, ZNF444, PELP1, SPART, ATP1B1, INSIG2, MIER1, COPE, ZNF830, FKBP2, CTDSPL2, TPPP3, XPNPEP1, ZRANB3, PPP2R3A, RPS4Y1, APP, HNRNPM, CDC42SE2, ZNF638, LDOC1, H1-3, KMT2D, CEP63, SVIL, UQCRC1, CIAO2A, EIF4G2, CYTL1, PPP1CB, SNRNP25, FCGRT, UQCC6, ATG4A, ZBED11, AGPAT2, KCNE5, UBAC1, EIF4A1, PITX2, HSP90AA1, DGCR6L, BRD3, FNBP4, UBE2G2, PLAGL1, ARAF, PSMA4, NRCAM, ARL6IP5, UBE3A, TMEM183A, ZCCHC24, CHPT1, SLC39A1, USP34, STK26, MRPL11, MAPK6, NEB, AP1S2, NACA2, HSPA8, EMC3, ARPC2, MARCKSL1, MORN2, TAF1B, COL5A2, SRSF10, IFT27, AKAP12, CHLSN, TGIF1, PTK7, DAD1, EPN1, GRK3, DAP, PCBP1, FAM217B, SKA2, KLF6, TSG101, CD151, SUMF2, COL12A1, DDX5, NDUFA2, SH3GLB2, SELENOP, KMT2C, SRP9, DYNLRB1, NRBP1, TPM1, JTB, TIPIN, ADISSP, POLDIP2, ZBTB44, TAF9, PITHD1, RAB5C, RSL24D1, WDR54, PXDN, NEK1, SFXN1, EYA4, SMIM20, BTG1, IFT20, CALM2, SNRPD1, AKR1C1, PDLIM4, CITED2, POLR1D, ATF7IP, NAT10, VPS72, H2AC6, IFI27L1, TRMT112, COL3A1, RBX1, PPM1F, PSMD14, SELENOM, RPS29, PSMC3, GPATCH2L, GARRE1, ADSL, PTN, TBC1D10B, TUT4, AHI1, TMEM80, ELOB, CDC42BPB, HOMER1, RPS28, BRI3, ZNF84, MFF, PRKX, FXR1, ZNF90, AIP, ATP5MG, SESTD1, TCEAL4, AURKAIP1, TSPYL1, CD63, NPM1, PPP1R14A, CLEC11A, FEM1A, ADPRM, RABGGTB, IL10RB, TCEAL1, STXBP6, RPL29, MXI1, MORC4, CCN1, CALM1, CAV1, MRM2, OGN, INSIG1, MCRIP1, MT-CYB, RIOK2, PCM1, DLK1, RPL41, MID1IP1, ODC1, CCS, DCAF7, PEG3, HECTD1, CRYAB, MFSD2A, STAC3, ENSA, GGNBP2, YWHAZ, HPF1, IGFN1, SAR1A, EIF1AX, FGF9, KCNMB2, PAICS, SMIM19, RO60, DCN, ILK, KLHL41, EIF1AY, NNAT, RALGPS2, ITM2A, NDUFA5, LITAF, RBSN, TUBB2B, UBE2W, DCTN2, MZT2B, HIVEP3, ARL6IP6, HARS1, EMC10, ATP5F1A, ATP5F1E, PRL, HMGB3, ANAPC11, MPST, COL6A3, PRDX1, ZNF124, TRPT1, DCTD, NFE2L2, NASP, NUCB2, FAM114A1, C4orf46, ATP2B1, TMBIM4, TNNT2, SNX3, COL5A1, IMP4, IER2, ARHGAP5, TAX1BP1, MAP2, ENDOV, TSPO, LMAN2, RNH1, IGSF1, EI24, LAMA2, RAC3, BASP1, RAB30, LYPLA1, SELENOH, CDC26, TOMM22, EEF1AKMT1, C8orf88, STX8, CCDC85B, COX5A, LOXL1, UVRAG, COL1A2, TAOK1, OXA1L, CHD4, SPPL2A, ARHGDIA, KLHL13, HNRNPUL1, MYOD1, METAP2, SNAPC2, SLC25A4, RPL11, LIMD1, L2HGDH, STX5, PLAC9, ZNF660, SLIRP, NONO, TXNIP, COMT, PRRT1, NBPF14, CHCHD10, FARP1, JUNB, GTF2H2, HMGN3, TOMM5, MT-ND1, SRSF3, CCNC, EBPL, MICU1, PUS3, TOP1, REEP2, SMG1, TMED2, NUPR1, MYDGF, CNBP, PRAF2, IFITM3, ZC3H14, AZI2, PDHA1, NDUFS7, USP14, OTUB1, FSTL1, CNOT11, MLEC, CACUL1, COL6A1, EIF3A, TMEM106C, AKR1C2, MAP4K4, ACVR2A, PIGBOS1, ADAR, PTPRD, MPC2, KRT17, ANKRD36B, ANKRD11, TMEM14B, NKAP, TRRAP, SCMH1, SND1, SCNM1, ZNF277, RPL27A, MRLN, SURF6, PRDX3, TMEM59, TIMP2, GON4L, SERPINH1, RABAC1, NES, CHMP1A, VKORC1, MAP1A, PDGFC, TMEM256, EIF5B, PTGES3, CD24, CNOT7, ATP5MK, DNMT3A, PLK2, NDUFS5, CREBBP, TANK, LMAN1, BEX3, ADAM19, MFN1, SECISBP2L, CKAP4, MRS2, TMCO1, HEXIM2, HADHB, TCEAL7, FEZ1, MRPS16, PCBP4, EAPP, PLEKHA5, SLC35A4, CHP1, ARPC1A, PGF, BEX4, TUBE1, ANAPC15, ZNF771, AKT1S1, MGA, NDUFA3, SERP1, HNRNPA1L2, RPS27, PKM, GOLGA8A, STAMBP, DSTN, PDLIM2, KMT2A, RPS10, ASPH, ZFHX3, IDH2, ZNF581, COX7A2, ACTR3, FHL1, CCND1, NCOA1, RSL1D1, PTGFRN, OLFM2, PSME1, C22orf39, DCAF12, PDGFA, LBH, LRRC75A, SDCBP, IGFBP3, CRIPT, PTTG1, SHPRH, FHL2, TP53I13, ATIC, NDUFS1, PPP1R14B, PSAP, MGST3, EMP3, MRPS6, SNAI2, MRPL52, MTX3, GPX7, DNAJC15, PUM1, PKIB, CEBPB, TUBB6, ZW10, SCRIB, MTCH1, ITGAE, VDAC3, MYC, C1orf122, SNF8, CKB, PPFIBP1, SMARCA5, C1D, COX14, PLP2, ATP5PO, UTP14A, ACTA2, HMGCS1, TSTD1, GRIPAP1, CLIC1, BCAT1, CHMP2A, CREBRF, BAX, PLPP5, CFAP97, UBE2E1, C1QTNF3, PWWP2A, PLAG1, CALM3, SOX11, NPEPPS, MIF, YME1L1, COX6A1, KDELR3, LARP1, NEXN, TMEM176B, ACAT2, ARB2A, KXD1, SPRY1, CBX3, METTL6, ZYX, RPL17, HIF3A, RPL22L1, MRPS18B, HES6, DNAH14, RRP15, MDK, PRICKLE1, MYF5, MT-ND6, IMPA2, BRD2, PTMS, RBMS1, ARMCX1, MFAP4, NDUFC2, PSMA5, NBL1, VPS13D, MAGED2, ACTC1, NIPBL, DICER1, CLTC, PPP1R2, TMEM38B, FHL3, LYRM2, CCZ1, RAB1A, SLC38A6, CRABP2, STRBP, GLIPR2, ENAH, CTNNB1, NUTF2, IFITM2, GATM, LAPTM4A, RBBP4, TRAPPC6A, ILF3, H2AC25, CCDC34, SURF1, COQ5, MRPL19, FBLN1, DMAC2, FNDC3A, H1-0, RPL37A, COX6C, UBR1, PTPRK, UQCR11, PAFAH1B2

Column: elife-66107-fig5-data1.xlsx-DEips_cluster0-Cluster3
Caption: differentially expressed between control and FOP myogenic cells. p values for (G–H) are in **Figure 5—source data 1**  Differential expression analysis of control and FOP myogenic cells
Genes (791): LUM, UBE2S, PTTG1, VDAC3, ZMAT3, CLU, PLAC9, COL6A1, JUN, MCM3, DUT, TMEM167A, TUBA1B, SMARCB1, SIRT2, RB1, TPM4, CCNB1, MYDGF, S100A10, CENPF, NCBP2, COXFA4L2, MZT2B, HMGB2, KNOP1, VAMP5, MORF4L2, MME, PRKAR2A, HDIP1, DYNC2I1, CUL1, PRSS23, MARCKSL1, ACVR2B, ROMO1, GOLGA4, LMNB1, PSMB7, KDELR3, CRABP2, C5orf24, HNRNPA1L2, DDX21, HELLS, B2M, SMARCA5, CDK1, SEC61G, PPP4C, SNAPIN, CDC20, HMMR, SACK1D, PRKX, LPP, RCN2, SRP14, CDKN2AIP, PLOD1, CD82, ARHGAP11B, SAT1, SFPQ, EPB41L2, NR2F1, PPP1R14B, ANXA6, RHOB, ARF5, ISLR, PSMA2, ITGB1BP1, DDX5, HACD3, COL6A2, JUNB, PUM3, UACA, NUSAP1, FEN1, ZFR, CYCS, EDIL3, CHMP2B, S100A4, PTPRG, SH3KBP1, E2F3, ATP5MK, RPL10A, AIFM1, C1QBP, SPRY1, DDHD1, C8orf33, HSPA9, PA2G4, EIF4EBP1, SNX3, TCEAL4, SRD5A3, DDX39A, TPX2, VIM, SEC63, LLPH, HHIP, PGF, CHCHD10, EIF1AY, CCNB2, CAPZB, PLAGL1, SRSF7, ASAP1, PCDH7, GTPBP4, CFDP1, MOB1A, TTK, SOX4, ARPP21, SLC38A1, TMEM258, SUPT16H, PEG10, G2E3, NDUFB1, FKBP11, TET2, IER2, KRT17, EFNB3, FKBP10, PPIF, UBXN2A, TRA2B, NDUFA13, NBL1, VBP1, TAGLN, CLEC3A, BPHL, G3BP1, MGP, BASP1, BRD3, EIF3J, CFL2, ARL6IP5, RANBP1, SFRP1, NCAPD2, ABCF1, CENPQ, IGFBP7, SMIM20, GPAA1, H4C3, KPNA3, PRPF3, CPSF6, GAPDH, PBK, TOP1, EEF1D, MYL12B, OLFM2, CENPE, FBLN1, TLK1, CCN1, PTGDS, GOLM1, RPL29, ENOPH1, REST, ALDH9A1, CRYAB, ORC4, TCF12, PSRC1, TTLL7, NCKAP5, CCDC66, BICC1, IKBIP, ALDH1A1, EGFL6, TXNDC9, PDLIM7, PIMREG, NOM1, NAA10, SNRPD1, RPS29, UQCRQ, CELF2, HSPE1, RABAC1, SLF2, NASP, RASL11B, GABRB3, MEGF10, ZDHHC21, NMT2, UBE2N, NARS1, NUPR1, ARL16, KCNE5, RNASEH2C, GTSE1, S100A13, RPL34, DNAJC15, BGN, TMA16, TTN, HJURP, MICOS10, EIF5B, HES4, HSPD1, CNOT7, SET, CAV1, IGFBP4, PYURF, RPS4Y1, RPL37, CHAF1A, PLXNC1, GLI3, IGFBP2, MCM10, ECPAS, LGALS1, OLA1, TFAM, POGLUT3, APMAP, C6orf62, IGFBP5, RPS27, MYF5, CNBP, EBPL, CCT5, CAPN1, MGST3, CD151, TNMD, ZNF33A, FBXO28, RAB13, MAGEF1, PARP1, COA6, ZNF90, PRL, SELENOH, NCBP3, ANAPC13, NDUFV2, CHML, TMED9, BEX3, WWTR1, TXNIP, RWDD4, SLC25A11, MIF, MRPL16, MT-ND1, MACROH2A2, PABPC1, ATP5MF, LAYN, CD24, EXOSC9, RNF5, CD99, ZNF280D, NEK2, MXD3, AKR1C2, EXOC5, PLK1, HNRNPAB, NBEAL1, MSH2, NME3, ACTR1A, UQCR11, FSTL1, SRRM1, TUBA4A, YME1L1, RRM2, RNF11, PI4KB, RANBP17, EPSTI1, TCEAL9, STAC3, RALGPS2, BLVRB, COX7A2, SNRPA, TAX1BP1, MT-ND3, TCEA3, STK26, SNRPF, UBE2C, RPS28, VRK1, DDX3Y, SNRPG, DES, ESCO2, GTF2F1, OST4, RPS23, AURKA, EIF1AX, COX7C, FAT1, AKAP12, MMAB, UFM1, TUBA1A, ZC3H15, MYL12A, APEX1, S100A16, SP5, P4HB, GUCY1B1, EMC10, BIRC5, ELOB, DERA, VEZF1, POLA1, TUBA1C, IGFBP3, CCDC167, CALD1, KANK2, LDHA, SRPK1, COL6A3, NAA50, ASPM, RPS13, CXCL12, DNM1L, BAZ1B, SPARCL1, PEG3, UBA6, MFAP4, EEF1B2, ARF1, RBIS, GTF2I, SRSF2, CAPG, BCAT1, EIF2S2, ATP1B1, NAA15, E2F1, WWC2, DDX18, MFSD2A, EXOSC3, NEB, RBP1, MPST, TSPAN6, NPY, ID3, RPIA, KAZN, IGSF1, TRMT61B, BTF3, VDAC1, FGFR4, EIF2S1, NRCAM, NDUFAF8, DTL, ZFHX3, NDUFA3, PCOLCE, VASH2, CSRP2, UBE2E2, MRPL52, UBE2T, BLM, GPC3, ITGAE, ATF4, RHOC, NPC2, MYOD1, SRSF10, NLRP1, TSC22D1, NES, KIF14, MRPL22, MDFI, ACO2, XPO1, UBE2V2, CAMK2B, GSTA4, NFIA, PIF1, OXCT1, ANXA2, DCN, CYTL1, CWC22, BZW1, CKS2, MRS2, LRRN1, PEA15, UBE3A, CLSPN, PRDX2, ITM2C, LMNA, XRCC2, NDUFS6, MSMO1, ATP6V1G1, ACTC1, STAG2, ANXA1, COMT, TULP4, SRSF3, JAM3, DDX46, TULP3, CACYBP, ANXA5, TIMM8B, POLR3K, NACA2, GBP2, LY6H, EVL, PNN, FDPS, CXCL14, DAD1, TMEM237, EIF3M, COQ4, SNRPB, CMTM6, PDGFA, CHCHD2, MAP2, RARS1, FBXW7, PAX7, HNRNPF, H1-0, ATP5PF, LAMTOR1, RXRG, RNPS1, TMEM176B, BAZ1A, IDI1, PXDN, POLR1H, MAFB, SON, POLR2J3, DDX6, COL1A1, CYBA, BNIP3, TOP2A, BCHE, APOE, ATP5ME, FXR1, CCN2, MT-CYB, NPW, HDAC2, ALDH16A1, MAPRE1, CENPU, PGRMC1, PPDPF, ACTG2, PHGDH, EGFL7, TMA7, DLGAP5, OGN, MYH10, IER3, MACROH2A1, H1-3, ERCC6L2, PAK2, BMPR2, DDX10, DSCC1, RPS27A, TOPORS, CEP78, PPAT, RPS12, ATP5MJ, TBC1D16, COX7B, DDX55, EIF1, GINS2, PET100, METAP2, TIMP1, DEPDC1, FXYD6, OAZ2, NDUFB5, USP10, FTL, TNNI1, MRPL1, ATP5F1E, CCND1, PROX1, PRDX4, SLC3A2, TUBB4B, TRAM1, SLBP, CCNB1IP1, ING2, TANK, NFIB, PLS3, LUC7L3, UBL5, TOMM5, LAMP2, SYAP1, COX6C, C8orf88, GATM, ERCC1, LIMA1, GTF2H1, ARL6IP1, RBM17, EYA4, MRPL53, CHD1, BTG1, RTF1, FABP7, MPPED2, SLC30A9, DYNC1I2, RPL37A, ACAT2, SVIL, NDUFB11, ZFP36L1, RPL36A, RUNX1T1, GLO1, TSPAN12, HSD17B10, HOXA7, MTRFR, PAXBP1, TMEM47, SLC9D1, EIF5A, MZT2A, SRP19, IGFN1, C12orf75, TUBB2B, MAP3K13, NEXN, PDLIM4, CCT6A, HES6, COPS9, RPL18A, CHRNA1, NDUFB2, PIP4K2A, UBXN1, RBM26, ERLIN1, C1QTNF3, LZIC, FAM162A, DNPH1, RARRES2, MED28, SRI, DFFA, NAP1L4, PLEKHO1, USP33, COL9A3, RRM1, PHAX, NUTF2, SLMAP, RBM24, MYL1, RFC4, NDUFA1, CCT4, DLK1, SMARCA1, CHN1, TCEAL7, THY1, MT-ND4L, CEP170, PITX2, TPGS2, EIF4G2, GYPC, DCTN3, NOL11, WBP4, UBAP2L, ENAH, FKBP2, ZNG1E, PCNA, AKR1C1, DNAJC8, GPM6B, PKIG, KPNA2, DMAC1, HECTD4, BUB3, H1-5, SLC25A33, YTHDC1, KRT10, SIVA1, ZNF93, UQCR10, PLP2, UBC, RBBP4, FABP5, FOS, PDIA4, RPL17, PPP1R11, POLA2, NETO2, PRR14L, KLF6, EIF4G1, INSIG1, NSA2, SOX11, SPIN1, PPP1CA, XRCC5, FUS, MIDEAS, ZNF106, FOXN3, PRMT2, CENPA, GPX8, MELK, NTRK2, CYP1B1, RPL38, PITPNB, SAFB, GAS2L3, NSRP1, PSMA3, AKAP9, PPA1, SLIRP, DHCR7, CDCA3, PHF14, RPL41, DAB2, COL12A1, ADI1, LIMCH1, MRPL36, FILIP1, HNRNPU, DONSON, EMP3, UBTD2, MACF1, MKI67, TMSB15B, TNNT1, ARPC5L, RPS10, CPM, ID1, ZFAND5, PFN2, SAXO6, NDC80, EGR1, UPF3B, RBM8A, RBMS3, SPARC, ABT1, IFI6, CNP, PNPLA8, RNF26, UBE2M, METTL9, SH3GLB1, USP46, IMPA2, PDIA6, TAF11, SVIP, WDR54, NUF2, ALDOA, FNBP1L, STX10, GCSH, TMEM259, RSU1, GOLGA8B, DDIT3, HSPB1, CKS1B, TCEAL8, TSC22D3, RSRP1, NCOA1, SCO1, RFC3, PCSK1N, FHL1, VCP, RPS26, EIF4A1, BRI3, CDKN3, SERPINH1, KDELR2, TSPYL1, COX6B1, NUCLEOLIN, HNRNPM, AP2M1, ESF1, HSPA4, POLR2L, COL3A1, RBBP7

Column: elife-66107-fig5-data1.xlsx-DEips_cluster0-Cluster4
Caption: differentially expressed between control and FOP myogenic cells. p values for (G–H) are in **Figure 5—source data 1**  Differential expression analysis of control and FOP myogenic cells
Genes (849): RPL30, ATOX1, SAXO6, PGM1, MRPS6, EIF5B, COX7B, CFL1, BAX, TRIP12, TSC22D3, FTH1, ZNF207, C14orf119, POLDIP2, PCBP1, HSPH1, RPS18, PARK7, NEB, YAF2, RO60, MT-ND3, COL21A1, TATDN1, MRPL52, AHNAK2, SQLE, RNF2, RASSF4, ACTA1, LSM5, VAPA, TNNI2, MRPL22, EIF2S1, PRPF38B, NPC2, MZT2A, SRP14, DMPK, ARPC4, COPS8, ARPC2, SMARCC1, RPS10, TLE5, COPZ1, MICU2, LAGE3, LNPEP, LPAR4, NHSL2, IDI1, NAB1, RALY, COL3A1, SNF8, HADHB, PABPC4, IMPDH2, NAA16, MYH3, SRRM1, GALNT11, CYB5B, COL1A1, BGN, PPIG, H1-3, RABAC1, RTL8C, APLP2, MT-ND4, ECHS1, LRRN1, DNAL4, PLOD1, RNPS1, CWC15, YWHAH, REEP2, EFHC1, ACTC1, CBX1, MRPL18, KIF1A, DENND10, BASP1, NDUFA3, SNRPG, GADD45GIP1, SOD1, CCT7, ARPC5L, MT-ND4L, MRLN, SRSF3, H2AZ1, PTMS, RPS6, COX6C, RPS2, REST, RPL11, GNAS, UROS, TMCO1, TPM1, ABCF1, FGF13, RPS13, SNCA, SPG21, RWDD1, DHX36, XRCC6, MYL9, ITGB1, PCID2, COX20, EBPL, MEF2C, EIF1AY, STK26, PDLIM7, NDUFA13, PSMA4, TUBA1A, CAMK2B, PPP1R14B, PMEPA1, RPS24, HMGN2, HSBP1, RPS3, ARF3, NDUFA1, HJV, SIRT2, TTC19, NDUFC1, PRL, IGF2, PHAX, SEC11A, ENPP6, DDX5, TET1, ATXN10, PSMA1, GPX4, SDCBP, DNAJC15, MRPL23, RNF187, SYNE2, SNRNP27, AKR1C1, VPS37B, MBD4, TAGLN3, FOXN3, PTOV1, UQCRQ, ACTA2, ESF1, CSDE1, EIF2S3, RPS4X, DNAJB11, DZIP3, THEMIS2, PARP1, RACK1, TNNT2, EMC4, PRXL2A, CHCHD10, UQCC2, RPSA, CKB, ANXA6, ERH, EZR, C9orf78, BIRC5, SUPT20H, CPM, HMGB1, CCN2, HSPA5, RNF217, CARHSP1, MAP2, RXRG, BCAT1, ARL4A, POMP, PDIA6, MTX2, TNRC6B, TSPAN6, MRPL51, MRPL20, HNRNPK, POLR2I, CYB5R3, ST13, RHEB, PLD3, CD24, PGF, BBLN, MYOG, RPL18A, UQCR11, SMARCC2, ETHE1, PAK2, HNRNPU, RPL4, RPL32, DDX24, RPLP0, DONSON, CHMP5, ELAVL1, PFDN2, AKIRIN1, POLR2K, UBE2E3, CCNK, ATP5MK, CRYAB, GAPDH, AKAP9, UGT2B7, EGR1, POMZP3, SYCE1L, RPS4Y1, RPL14, JOSD2, TOMM5, CHMP6, PSMD7, BCL7A, PMF1, PFDN6, CCDC8, ATP1B3, EIF5A, MORC4, RPL36A, FITM1, TSEN34, MACROD1, TIMM8B, RBM24, COXFA4L2, STMP1, SRI, CFLAR, UBE2G1, CUL3, SKP1, RPS27, SETD3, YWHAB, MLLT3, DDA1, KLHDC8B, TUBA1B, BRD7, PPM1G, HNRNPM, HSPA9, UTP11, SLIRP, KCNE5, TMEM205, STING1, NDN, SS18, TMBIM4, NPW, CYCS, TADA3, SUB1, NUCKS1, TTN, IK, NDUFB3, RPL37A, PABPC1, HERC2, DCN, MMAB, HNRNPA2B1, NBEAL1, NUTF2, RPL10A, PRMT1, YWHAE, MAP2K1, COL12A1, TMA7, RCAN2, RHOBTB3, ITM2C, RPAIN, RNASEH1, HMGB3, CDKN1C, PPIL3, HEBP2, DBI, TSPAN3, C5orf24, GTF2A2, MYL1, TUBB4B, ADIPOR1, UQCR10, MPST, NDUFB2, MAPKAP1, RABEP1, EIF2B1, FGFR4, PEG10, ATP5ME, MRPS21, RBBP4, H1-2, H3-3A, SFPQ, SMAD5, IGFBP2, PEF1, RGMB, PPA1, CXCL14, PITX2, S100A4, CAV3, CCDC43, CDKN1A, TCF12, RPL27, MLLT10, RPL10, PREPL, CMSS1, EIF1AX, PRP4K, RGS4, YBX3, UBE2R2, PSMB3, NDUFB6, RPL28, INSIG1, NDUFB1, STAG2, CSRP2, CACYBP, RANBP2, CEP350, MOXD1, POMGNT1, SELENOH, USB1, TCEA3, PLS3, COX7C, RBM39, CDC42, TCEAL4, RCN2, CBX3, TLK1, RPS14, RPL17, SRGAP2B, RAB11B, STK25, FBL, CALM2, MYF6, JUN, COX7A2, DDX1, SELENOT, DNAJC8, TTC1, ARFGAP2, CCT2, MEAF6, GABPB1, COA3, OST4, FDFT1, AKR1B1, SH3BGR, EMC10, EEF1B2, RBM42, CITED2, RANBP1, AKAP12, ANAPC16, RPL8, BPTF, CHD4, PEA15, HNRNPA1L2, RNASEH2C, NDUFC2, TNMD, MZT2B, HK1, ID2, TMEM258, PEG3, PYCR1, DDX3Y, FDPS, MT-ND2, TUBA4A, JUNB, TCEAL9, RPS3A, JPT1, MRPL14, HIF1A, NMT1, NME1, CXCL12, ANXA7, WDR77, SYNPO2L, CD164, SHD, DYNLRB1, RPS16, HSP90AA1, SMDT1, HMGCS1, ASAP1, SNRPF, PSMB7, S100A11, EGFL7, UACA, TMEM256, CTNNBIP1, JAK1, RPS19, PRRC2C, SNRPD1, CD276, G3BP1, GSTP1, LAMTOR5, OCIAD1, LSM4, PRDX1, MAGED2, TUBG1, BCAP29, MT-CYB, NUDC, COX6A1, DSTN, SLTM, MRPS7, NOC2L, DRAXIN, YWHAZ, RPS28, RPL7A, RPL18, ARPC5, ZNF677, MORF4L2, EID1, ACTB, SCRIB, EIF2S2, YWHAG, QPRT, SEC61G, HMGN1, UBL5, ATP11B, MYL11, ITM2A, FCGRT, TOP1, CNN3, TSC22D1, WSB1, ACSL3, CTHRC1, VIM, ALDOA, GAR1, CSNK1E, SMARCA1, RPS9, ATP6V0B, PSMA7, MAGEH1, EML4, APOBEC2, ARF5, ACAT2, COPS9, VCP, SESN3, CALD1, ROMO1, HNRNPR, OAT, SERBP1, EI24, MDFI, SPRY1, GNB1, KLF12, C12orf75, WBP2, MGP, BEX3, ALDH1A1, RPS27L, CAPN6, ILKAP, SSR3, TXNIP, ATP5MF, HNRNPD, MYOD1, SREK1IP1, STIP1, TIMP1, CALU, ELOC, RPL13A, RYK, AP3D1, EIF3J, ARL6IP1, CFDP1, CHRNA1, NDUFB7, DLK1, PALMD, PAPSS1, NFIB, ARMCX2, SMC1A, CLEC11A, GNG5, YWHAQ, SLITRK4, KRTCAP2, LUM, MACROH2A1, CLTA, VASH2, BRMS1L, YTHDF2, ANP32A, COL1A2, ZFP36L1, LSM7, NDUFS6, TUBB6, HES6, FADS1, PVALB, PDRG1, TIPIN, ANK2, BRK1, RBM41, HSPB1, NSA2, UBE3B, DES, MARCKSL1, RPL29, ZP3, RTF1, CAVIN3, AKR1C2, UGP2, PANK3, ANXA5, RPL23A, MT-ND1, NMRK1, FKBP4, SRSF9, SCX, PSMD10, RPS23, CSTF2T, SON, SYF2, RAB7A, NCBP3, ATP1B1, BCHE, COMT, SAP18, SIX1, AKAP8L, SF1, VDAC1, ZNF428, RPL19, FGF7, METAP2, PXDN, GLT8D2, NARS1, PHPT1, ATP5PF, WTAP, PNN, ADISSP, ENAH, IFITM3, FOS, ARPP19, BMPR2, STIM2, ACSL4, GNL3, NDUFV1, ACTN1, PPP3CA, RNMT, SMC6, WASHC1, ZC3H15, KREMEN2, ATP6V0D1, PSAT1, SCD, ACVR2A, LDLR, SYNRG, BSG, DIXDC1, DHX29, ATP6V1G1, CREG1, CLPTM1, GPM6B, GATM, RBM17, PRKX, SPATC1L, NDUFAF3, RGS2, YES1, CALM3, VPS25, MSMO1, PET100, PRR32, GLUL, HSPB2, ATP5IF1, NDUFV3, SNAPIN, SCAND1, PKIB, SLN, TCEAL3, NRCAM, GADD45G, PNISR, TCEAL7, PPP1CA, ACADM, MICOS10, RAB11A, RPL13, HRAS, KTN1, RPL37, NUDT3, CFAP20, PRPF40A, CCT3, SBDS, DERL1, BCAP31, KHDRBS1, GUK1, UBE2K, PUDP, HNRNPA3, CKS1B, LOXL1, PRKDC, BZW1, TMEM230, HIGD1A, PKM, UCHL1, NACA2, COX6B1, VDAC3, BRD4, PSMB6, EIF2AK4, POLR2L, PRDX2, EIF4E, TCEAL8, GTPBP4, COL6A3, NELFE, SURF6, NDUFS8, TBCA, TNNT1, CAPZB, GLRX5, ADI1, CFH, STRAP, TMSB10, NDUFB9, DNAJB6, MIF, COX17, ELOB, NIPBL, TPPP3, MLLT11, RPL7, NDUFA2, OFD1, PRUNE2, HSPB3, RDX, MYCBP, EIF4G2, MKRN1, H2AC25, BRI3, ITGB1BP1, CCNG1, HDIP1, UXS1, ST6GALNAC5, RPS12, EEF1E1, MYBPC1, NDUFA6, HSPE1, DYNC1I1, PRR13, NUMA1, OLFM2, HNRNPL, SDHAF3, ZCRB1, ATP2B1, GPX1, PEBP1, H4C3, RPL7L1, AHI1, RPS27A, MZT1, RBP1, NCOA1, TMBIM6, PNKD, IFI6, LRRC17, CCND2, PPDPF, CNPY2, PTTG1, C11orf58, ACTR10, ATP5F1E, FNTA, UQCRHL, SSB, SNRPB, SSR1, SCOC, IMMP1L, TOMM22, MRPL49, IAH1, SLC25A4, FNDC5, RBBP7, ACVR2B, BEX4, STMN1, ARPP21, LAMA4, CD99, TUBB, SSRP1, PCNP, SRSF7, KIF5B, RPS29, ARID4B, GLO1, PTN, BAD, RPL38, STARD3NL, TCF4, SH3GLB1, SVIL, PLEKHO1, MED21, GNB2, TMEM147, HMGN3, COL2A1, ATP5MJ, MSRB3, GMPR, PRNP, HDAC2, GOLGA4, ID1, PTMA, DYNC1I2, PYURF, RPS26, EFHD2
